Paper: PMC12730721
Gene lists read by software from the paper's tables and supplementary files (Rummagene). Names were converted to human gene symbols, whatever the organism studied; row order is not kept.

Column: biomedicines-13-02972.nxml-Table_1-PrimerName
Genes (5): BDNF, GAPDH, MAOA, MAOB, SLC6A4
